Paper: PMC6398527
Gene lists read by software from the paper's tables and supplementary files (Rummagene). Names were converted to human gene symbols, whatever the organism studied; row order is not kept.

Column: ACEL-15-1103.nxml--Gene_symbol
Caption: an inhibitory effect on the autophagy pathway compared with young fibroblasts such as AKT, BCL2L**1**  Changes in the expression of autophagy‐related genes with agingaAKT1BCL2L1ATG4BHSP90AA1ATG12CASP3
Genes (6): CASP3, BCL2L1, HSP90AA1, ATG4B, ATG12, AKT1
